Paper: PMC11331365
Gene lists read by software from the paper's tables and supplementary files (Rummagene). Names were converted to human gene symbols, whatever the organism studied; row order is not kept.

Column: jast-66-4-726.nxml-Table_1-Genes
Genes (10): ACTB, BAX, BCL2L1, CASP3, CDH1, DNMT3A, DSC2, IGF2R, PCNA, SLC2A1
